Paper: PMC2744219
Source: Rummagene, which extracts columns of genes from supplementary tables. Genes are given as human symbols even where the study used another organism, and not in the table's order.

Column: v1.xml-Table_1-Gene
Genes (17): AQP2 CD24 CDH11 CDH16 CLCN5 EYA1 GDNF HPRT1 NANOG NPHS1 OSR1 PAX2 RET SIX1 SIX2 WNT4 WT1
